Source: Rummagene, which extracts columns of genes from supplementary tables. Genes are given as human symbols even where the study used another organism, and not in the table's order.

Genes (5): PPARA, ESR1, EGFR, PPARG, AKT1
Column: fphar-13-1080753.nxml--Core_target
Caption: the core target, which were −6.04, −4.63, −4.43, −4.31, and −4.05 kcal Mol −1 (**Table 4**)  Docking results of target protein and binding energyEGFRPPARGAKT1ESR1PPARA

Paper: PMC9873977
